Paper: PMC11385084 (part 1 of 2)
Source: Rummagene, which extracts columns of genes from supplementary tables. Genes are given as human symbols even where the study used another organism, and not in the table's order.

Column: jciinsight-9-180198-s199.pdf-12-MTRNR2L8
Genes (14): ALDOA, SAA1, SLC26A4, STATH, LYNX1, SAA2, IP6K3, FMO3, SAA4, KCNN3, FKBP2, S100A8, PIP, U2AF1

Column: jciinsight-9-180198-s199.pdf-13-ADGRG7CD200R1L
Genes (14): TMEM191B, PIEZO2, UGT2A1, FABP6, HLF, RAMP1, ABCA12, CFAP95, GALM, RASGRP3, SLC22A16, LKAAEAR1, LOC102723475, GSTA2

Column: jciinsight-9-180198-s199.pdf-23-Unnamed_0
Genes (17): AMY1A, EPHB1, SLC22A4, DNAH3, DNAH1, SLC22A5, CD38, TUBB2B, DNAH6, SLC22A16, MGAM, ENPP3, TUBB4B, RUVBL1, RUVBL2, ALDH3A1, DNAH2

Column: jciinsight-9-180198-s201.xlsx-Cil_PCDvCtrl_markers-Unnamed_7; jciinsight-9-180198-s202.xlsx-Cil_PCDvCtrl_markers-Unnamed_7
Genes (198): MORN5, GDF15, NQO1, FMO2, KRT19, DHRS3, SLPI, DDIT4, RPS4Y1, MT-CO2, F3, RARRES1, DAW1, TTLL10, LDLR, PRR13, UPK1B, TNFSF10, PMEPA1, SCPEP1, RPS27L, LRRC23, KRT13, C22orf15, CYP26A1, PIGR, SAA1, HES4, DDX3Y, PGM2L1, LXN, CFAP276, ASRGL1, CHST6, CTSB, RARRES2, IQGAP2, RGCC, MUC15, TGM2, CBR1, RSPH1, ALDH3A1, RDH10, OMG, LYPD2, PET100, SYAP1, GSTA1, MSMB, TM4SF1, CCDC17, TMSB4X, MUC4, YWHAE, FN1, STEAP3, PTPN3, CCDC190, BHLHE40, MUC5AC, GOLGA4, RPL12, SNTN, SPMIP6, RPS4X, WFDC2, CETN2, TMEM190, FMO3, APOD, PLAAT4, UCP2, ECRG4, MT-ATP6, MUC13, C19orf33, LY6D, PLA2G10, GSN, SMIM14, MGST1, BAALC, RSPH9, CFD, ABCA5, HOATZ, GSTA2, SERPINA3, ATP5ME, CIMIP1, CAPSL, HSPA1A, S100A8, CIMIP6, CEACAM6, LPIN1, SLAIN2, ATP12A, SAA2, FAM107B, IGFBP7, CLDN4, ALDH3B1, LRRN1, PTPRZ1, HES1, HMGN1, RPS21, CSTA, NELL2, SKIL, RPL39, APOL1, REC8, VIM, CAPN13, MAGED2, PTGR1, CCDC81, CTXN1, CXCL17, RPL37, VPS13D, S100A9, AKR1C1, FABP5, ANK3, CKB, SMIM22, EEF2, DNAH5, S100A6, MUC16, MT-ND3, KRT5, CFAP144, CDC42EP3, RPS27, IFITM10, STOM, RPL34, SLC7A2, INPP4B, SLC4A8, HMGN2, SERINC2, EPAS1, CHL1, EEF1A1, SCGB1A1, C3, ETS2, ZMAT3, FTH1, TMPRSS4, CARS1, ROMO1, DSTN, SYT8, MRPL23, ANKRD36C, NDUFB1, MT-CYB, UPK3BL1, HLA-C, CIMAP3, HLA-B, PI3, TEX26, CRIP1, TIMP4, NDUFA3, METTL27, NUPR1, CLU, SLURP2, BACE2, CDKN1A, RAMP1, ABCA13, SPRR1B, IER3, CES1, PLPPR3, RPS28, RPS29, PITX1, EIF1AY, APP, LDLRAD1, S100A4, LBH, MT-ND4L, STOML3, IFI27, PPP1R15A, USP9Y

Column: jciinsight-9-180198-s201.xlsx-Bas_PCDvCtrl_markers-Unnamed_0; jciinsight-9-180198-s201.xlsx-Bas_PCDvCtrl_markers-Unnamed_7; jciinsight-9-180198-s202.xlsx-Bas_PCDvCtrl_markers-Unnamed_0; jciinsight-9-180198-s202.xlsx-Bas_PCDvCtrl_markers-Unnamed_7
Genes (387): ANXA1, FMO2, SPATS2L, ATP6V0E1, ARL6IP1, TMSB4X, ADRB2, MAF, COXFA4L3, RPL31, RARRES1, RPL7, RPL14, PERP, ATP2A2, SERPINB7, RPL38, TGM2, RPS3, PSAP, DDIT4, ZMAT3, NDUFB1, SPHK1, CKB, RPL35, CDKN1A, MYL9, AKAP12, MT-ATP6, RPL26, PRRG4, C3, RPL13, DST, STAT3, USP9Y, SEMA4B, LBH, DRAM1, APOL1, TMEM213, GAPDH, CTSH, SCPEP1, CTSV, FTH1, SRI, RPS28, SPRR2D, DHRS9, RPS23, SCD, ATP13A2, RPL36A, RAB11FIP1, RPL4, CSTA, CLEC2B, FOXQ1, BAG1, RPL7A, FSCN1, FAT1, CTSB, TBC1D2, PFKP, RPS24, HLA-B, RPS21, RPL6, MT-ND5, SCGB1A1, PAK2, RPL3, NIBAN1, SERPINB13, S100A8, IL32, ATP12A, CPE, ETS2, MIMS2, S100A6, ABRACL, SERPINF1, CITED4, KRT5, TM7SF3, CCDC3, THBS1, BAX, SLC25A6, SERPINB2, LRRN1, FBLIM1, MARCKSL1, BTG1, PLPP3, RPS9, CAPN2, XPR1, SPRR2A, DHRS3, RPS14, RPL37A, CLDN4, PHPT1, PRDX1, PTPRK, MT2A, DAAM1, SERPINE2, PIK3R1, NPC2, HSPB1, GALNT1, POR, RPL41, UPK1B, CENPW, RPL35A, EEF2, RPL5, BAG3, TPM1, ARL4C, MUC4, RPL28, RPS27, SQSTM1, FOXC1, IGFBP3, CYP26B1, COL3A1, CSTB, RPS15, EHBP1, RPL12, AGR2, BRI3, PI3, CRIP1, MT1X, CALD1, BCAM, SLC3A2, CCDC88A, MXRA5, CCND1, ADH7, EEF1G, GSTM3, KRT13, MAP1LC3B, NEDD9, RPL11, NUAK1, RPS15A, SOX7, HMGB3, KRT4, VPS13C, SIAH1, SLURP2, PLK2, ATP5IF1, MFAP2, AQP3, TXN, PPP1R15A, WNT4, IFI16, GLI3, FAM3C, LIMA1, S100A3, SGK1, VPS13D, NRARP, SPOCK1, STON2, LMO4, RAI14, ANKLE2, AGFG1, TMPRSS4, PGM2L1, RPS3A, RPL32, CTSC, SKIL, MDK, ANKRD1, RPL22, ADGRF1, PLAAT4, S100A4, KRT7, MTPN, CIB1, SERINC2, HOMER3, GDF15, GLUL, ATP1B3, SERPINA3, LRRC8A, CYP26A1, HSPH1, SMIM22, SPRR1B, SERPINE1, INSIG1, SYT8, RPL19, VCAN, SLC2A12, RASSF6, MT-ND3, RPL30, RPL37, SAT1, OSTM1, SOWAHC, MACF1, HIVEP1, RACK1, PMEPA1, ITGA6, RPL21, FHOD3, NUPR1, RPL39, SELENOP, S100A14, TOMM7, RPL34, KLF10, UPK3BL1, SOX4, OCIAD2, MMP2, CDH6, FOSB, CLCA2, CXCL8, MMP14, CRABP2, BHLHE41, S100A2, TPM4, SPINK5, HCLS1, FRMD6, FAP, NET1, OAT, CA12, FABP5, MAP4K4, KRT23, MYL6, SLPI, PTBP3, CALML3, KRT6A, RPS8, PRPF40A, GPX3, FN1, TYMP, LYPD2, SNAI2, BHLHE40, GSTA1, RPS5, TUBB4B, RPL13A, BMPR2, CD151, RPL22L1, SLC20A1, ANKRD11, CXCL1, RPS27L, ATP5ME, RPS7, IER5L, SERPINB3, EPHX1, EIF3L, RPS6, PDZK1IP1, KRT17, RPS18, NACA, SH3PXD2A, DUSP23, CFB, LUZP1, WWTR1, VIM, ARHGEF35, WNK1, ZNF704, RPS13, FADS1, BACE2, SMARCA5, S100A9, ACTN1, RPS29, KRT19, RTN4, PLXDC2, ID1, H1-4, C19orf33, DYNC1H1, SPTBN1, MT-CYB, NRIP1, FYB1, LEPROT, PLAU, ENAH, ASS1, SLC7A8, CD9, G0S2, UPP1, COL4A1, ATP1A1, SULF2, ABCA1, LTBP2, NQO1, LITAF, FST, LMO7, DUSP1, NFKBIA, AGL, EFEMP1, FBXO32, RPS12, RPL29, PITX1, FHL2, SNCA, MMP10, MYADM, EEF1A1, APOE, AMIGO2, IL1A, AMTN, HIF1A, CCND2, FGFBP1, HLA-C, FMO3, PTPRZ1, SOX9, RALA, CAPN13, COL4A2, KRT14, RPL10A, AKR1C1, KRT18, RPS2, LXN, ALDH3A1, CAP1, RBP1, CXCL2, LAMB3, CYP1B1, ARHGAP21, TNFAIP3, MSMB, AKR1C3, MMP7, ITGB6, RPS4X

Column: jciinsight-9-180198-s201.xlsx-Sec_PCDvCtrl_markers-Unnamed_0; jciinsight-9-180198-s201.xlsx-Sec_PCDvCtrl_markers-Unnamed_7; jciinsight-9-180198-s202.xlsx-Sec_PCDvCtrl_markers-Unnamed_0; jciinsight-9-180198-s202.xlsx-Sec_PCDvCtrl_markers-Unnamed_7
Genes (350): CLDN1, STT3B, RPS27L, GOLM1, B4GALT1, RPL37, RPL3, ADH1C, RACK1, CYP26A1, PRSS3, LAMB3, RPL35A, RFK, EPB41L1, NICOL1, AQP3, RPL39, SERPINB4, S100A9, RDH10, NPC2, CEACAM7, TFF3, NUCB2, AKR1C1, CD46, MAFF, ADAM9, CTSA, SOX2, CD9, TF, BPIFB4, SKIL, RPS14, ATP2C2, DHRS3, CSF3, CDKN1A, SLC25A6, APOL1, RPS18, ERMN, RPL4, IL1R1, MPZL2, TMC5, FBLN1, ARHGAP5, FHL2, TRIM22, ARRDC3, MT-CO1, NEURL3, ANK3, TSPO, RPL12, RPS23, S100A14, HIF1A, NCOA4, ENAH, LY6D, CTSH, BHLHE40, CEACAM6, CTSB, HLA-C, SAA1, IRAK3, C19orf33, PTTG1IP, FAM107B, NDRG2, ALDH3A1, PDZK1IP1, CCN1, ANKRD11, PRDX1, LRRN1, PADI1, AGR2, EHF, ETS2, NUPR1, DST, CXCL1, HES4, RNF213, ITGA2, RPL34, ADIRF, SMARCA5, CSTA, MT1X, FABP5, ANXA4, H2AZ1, MGST1, CXCL5, CIRBP, PALLD, GPRC5A, RPL6, MYL6, FN1, IQGAP2, KRT4, FMO3, RARRES1, SPIRE1, TNFRSF12A, PRKAR2B, TM4SF1, HS3ST1, ALDH1A1, SRI, SGK1, RBM3, ISYNA1, RBP1, KLF6, SERINC2, CDC42EP5, PSAP, TXNRD1, TIMP1, NTN1, SPRR3, CYBA, S100A6, IFI27, SCIN, TMEM45A, EIF3L, UCP2, ITGB8, RRM2B, MAN1A1, CX3CL1, RPL28, RPL5, MMP10, BPIFB1, CD74, ANTXR1, GSTA1, TPM4, RPS7, LDHA, S100A10, CD24, CTSC, RPS24, RPL13, TNFRSF18, STATH, ARHGAP18, CXCL2, DUSP5, ATP12A, NRIP1, CAPN13, RPL37A, TNC, DSG2, SHISA2, GDF15, CAPS, UPK3BL1, MUC20, CXCL17, MMP7, SLC3A2, HLA-DRA, LITAF, CYSTM1, SERPINE2, GCLC, CDC42EP3, CXCL8, CLDN4, MT-CO3, MT2A, TBC1D2, ATP5ME, DRAM1, SAA2, PLAU, CRYM, PSCA, TGM2, CYP26B1, PROM1, RHOBTB3, ADRB2, VSIG2, SERPINB6, RAMP1, MT-ND1, PTMA, ABCA13, RPL36A, BAX, GOLGA4, FGFR3, SELENBP1, CXCL3, ASRGL1, RPL10A, CRIP1, SORL1, SAT1, MYOF, NMB, ITGB6, ANXA1, RPL7, CCDC80, SELENOP, DEFB4A, NFKBIA, LEPROT, TRAM1, MMP1, CALD1, MUC5AC, FMO2, PTGFR, GPNMB, MDM2, NCCRP1, CLEC2B, ATP6V0E1, ZNF91, SYNE2, SLC5A3, CAV2, ZMAT3, BTF3, PGM2L1, IFI27L2, SLURP2, RPS28, PTBP3, GAPDH, NFIB, CA12, DUSP23, STOM, MRPS6, LXN, CYP4B1, KRT23, SERPINA3, ALCAM, CAPN2, TMSB4X, CHP2, WFDC2, RPL41, EEF1A1, NTS, DYNC1H1, TCN1, PTPRZ1, APP, RPS3A, TNFAIP3, TNFRSF6B, S100A8, GSPT1, ERN2, CXCL6, LRRC61, SLC16A7, RPS21, VPS13D, TSPAN8, PITX1, TMPRSS4, CDKN2A, RPS6, ABCC4, RPS9, VPS13C, C3, PPP1R15A, MT-ND5, RPS27, MUC5B, EEF2, PAPSS2, SLPI, RPS2, RTN4, BACE2, TCIM, RPS8, RPS4X, JUNB, DDIT4, PTGR1, DUSP1, KRT17, TNFSF10, SQSTM1, TFPI2, RPL29, KRT19, SMIM22, WWTR1, AHCYL1, PLAAT4, IFI16, ARL4D, SPRR1B, LMO4, CDKN2B, S100A4, KLK11, SLC26A4, HSD17B2, CSTB, CCL20, DSTN, RPL32, MSMB, DNAJC15, CRABP2, CLU, DEFB1, SCGB1A1, TNFSF9, FAM3D, NQO1, AKR1B10, PI3, PMEPA1, UPK1B, ABLIM1, DOC2B, SLC4A4, RPS29, MT-ND3, IGFBP5, HOMER3, MACC1, TSPAN3

Column: jciinsight-9-180198-s201.xlsx-Cil_MomvCtrl_markers-Unnamed_0; jciinsight-9-180198-s201.xlsx-Cil_MomvCtrl_markers-Unnamed_7; jciinsight-9-180198-s202.xlsx-Cil_MomvCtrl_markers-Unnamed_0; jciinsight-9-180198-s202.xlsx-Cil_MomvCtrl_markers-Unnamed_7
Genes (606): C9orf72, NEK1, DGKH, LGALS1, PLCB4, FGFBP1, RPL28, TRIM56, SAXO2, MT-ATP8, TMSB4X, LRRIQ1, TKT, DDX6, TRMT9B, RPL15, TMPRSS4, ARHGEF28, DNAH9, IFI27, H2AZ1, SETD2, CFD, SAA4, CXCL8, REV3L, S100P, PDZK1IP1, CCDC39, RPS14, SF3B1, CCP110, SRSF4, RPS5, ATP5MJ, DYNC2I1, EPPK1, NEK10, ALOX15, MT-ND3, ENPP4, S100A13, DSP, SMDT1, UBL3, RPL30, KIF2A, NDUFB1, SAA2, CTSS, ATP5MK, P4HB, ABCA13, RPL13, CFAP43, C12orf57, RPS4X, RPL35A, RANBP2, RARRES1, HLA-A, RFX3, CFAP91, HS3ST1, MT-ND6, ARMC3, S100A6, RPL18, PRKAR1A, EI24, SDC1, RPL21, AGR2, NUPR1, RAD50, MSMB, TPR, S100A16, CXCL6, G3BP2, AK7, ZNF638, DNAH6, CTSC, BPTF, CFAP263, RPL23A, NBEA, CCL20, ROCK1, DNAH3, CFAP54, NFAT5, EEF1B2, IFITM2, RACK1, RPS29, GCLC, IGFBP5, SLC27A2, CLIC3, CYBA, TMEM45A, S100A8, RPL36, MT-ND5, CD46, ELOB, CALM3, PNPLA4, COX6C, COX4I1, DNAH11, TIMM13, IFT38, CNTRL, RPL38, SLC26A4, HUWE1, SORL1, CDC42EP5, AHR, CXCL1, RPL37, SYNE1, TEAD1, VMO1, RPS6, CEP126, SERPINB2, CCDC82, ADIRF, USP9Y, INPP4B, EIF4G3, SMARCA5, PI3, MT1E, RUNX1, ENPP5, BBLN, CSPP1, BAZ2B, STOX1, NFIA, SPRR2A, CTNNA1, CDC42, CDK13, TMEM67, RALGAPA2, KRT15, ZNF292, IFT88, CAPS2, RPS18, TMEM213, RPN2, PHIP, RPL17, CRACDL, SF3B5, AKAP9, MAP1B, RPL3, EEF1G, FILIP1, PCNX4, LXN, SETX, OMG, AFDN, DZIP3, BTG3, HLA-C, CD164, HECTD1, ZBTB44, RPS19, ABCA12, SLK, PATJ, TMEM265, RPS2, STEAP3, RPS15, DMD, PLAAT4, OXR1, AZIN1, PRRC2C, SCAF11, RPL5, SPATA18, ATXN7L3B, CCDC30, SPAG17, PHLDA2, RPL37A, MARCKSL1, ZKSCAN1, RPL26, ARHGAP18, OCIAD2, NOP10, RPS23, STAT3, S100A14, IFI27L2, DNAI3, RPL34, GAPDH, NRDC, ABLIM1, ANKRD11, SLC4A8, MYO6, RPGR, RBM3, DNAI7, C19orf33, RPS27A, SCGB1A1, RPL36A, RNF19A, SYTL2, LCN2, FMO2, PROS1, CCNO, HLA-B, TMSB10, RPL6, CYP26A1, CFAP206, DDIT4, CXCL2, TPT1, ZBBX, STOM, GUK1, SAT1, CFAP44, DNAH7, ZNF440, MACC1, BEX3, RAB11FIP1, ATP6V1F, RPLP2, VMP1, EZR, CFLAR, PNISR, SLC25A6, KMT2C, SYNE2, SELENOM, NFIB, RPL35, MUC5B, DNAH12, CHST9, ENAH, RPS21, ATP2B4, ALCAM, LRP11, PGM2L1, TMF1, HIPK3, ARHGAP5, GOLGA4, CLIP1, RIPOR2, ZG16B, QSOX1, EMB, UBA52, CFAP46, RPS3A, CFB, TUT4, ZNF33A, WWTR1, SRRM2, ANKRD12, DNAH10, STIM2, VPS13C, FXYD3, ARHGEF12, SCGB2A1, HNRNPU, NIPBL, ALDH3B1, NEK5, H1-4, RPLP1, WNK1, RPL18A, MRPL23, CHD4, ATP5MC2, LCA5, KRT19, RSPH4A, RP1, CFAP69, TRIM2, CFAP251, SH3YL1, BPIFA1, PRKAR2B, DYNC1H1, KIAA0232, ZC2HC1A, PCM1, MGMT, SULT1A1, PTBP3, ASH1L, RNF145, DYNC2H1, BPIFB1, MAP3K19, RPL12, CDC14A, TOMM7, FAM3D, S100A2, CCDC180, MIF, TEX9, SPON2, PLEKHS1, APC, VPS13D, NDUFS5, RPS12, RPL27A, KIAA1217, LDLR, MACF1, ODAD1, RASEF, FAU, LMO7, PAPSS2, PRKDC, RPS9, PPDPF, DNAJC10, RNASEK, FN1, PAK2, CDHR3, FAM227A, SAA1, ASRGL1, MRPS31, RB1CC1, JPT1, VSIG2, MUC4, BLTP1, CDK5RAP2, C3, HYDIN, DST, MEIS2, ATRX, RPL29, ADH7, PRP4K, RPS24, IQGAP2, HES4, SLC25A5, JMJD1C, RPL10, RPL24, AK9, MYOF, CFH, ERBIN, EIF1AX, SYT8, RPL39, PARP4, KTN1, LRBA, SON, CXCL5, BOD1L1, SPCS1, DDX3Y, PTPN3, ANK3, CTNNB1, ID3, DNAAF1, BPIFB4, USP34, SANBR, ARHGAP21, ITGB8, PBRM1, GLIS3, RPS15A, FAM107B, PALMD, SAMD15, DDX17, SEPTIN7, MDK, TXNRD1, FMO3, TSPO, RPS27, ATP5ME, SPEF2, CEP290, EEF1D, ATOSA, SPRR3, ETS2, CCDC170, ABRACL, RPGRIP1L, CFAP70, CRABP2, IFT80, RPL10A, ERICH3, DNAJA4, RPS3, AKR1C1, ACTB, PIGR, CCDC80, GRN, ANXA5, RPS28, XRN1, DHRS3, KRT4, ATR, TNRC6B, DNAH5, TP53BP1, RPL11, SLFN5, COMT, ECRG4, RPL22L1, RAC1, MAP9, NFKBIA, RPS16, MPDZ, RPS7, NACA, EHF, LGALS3BP, IGF1R, ZFYVE16, SPTBN1, ALDH3A2, N4BP2L2, UPK3BL1, CFAP47, UTRN, B3GNT5, MUC1, LBH, TRIP12, RPL32, CEP162, CDC42EP3, CST6, APOL1, KRT13, GRAMD2B, BCLAF1, SPTAN1, RPL9, HLA-DRA, ODF2L, CLMN, IFT54, SKIL, CLDN4, ATXN2, RPL19, TOP2B, SLFN13, CPLANE1, CSTB, RAMP1, RPL22, MT-ND4, PPA1, RPS8, NWD1, TXN, RPL41, EEF1A1, RPL8, ANKUB1, EEF2, DNAI4, SAMHD1, AHNAK2, MDM2, ARFGEF1, BTG2, RPS4Y1, CARS1, NEK11, TSGA10, AKAP6, CST3, RPS13, HINT1, PHF3, SRGAP3, MAPK10, ATP12A, CCDC146, KLHL24, RPL14, CAPN13, NME2, SPRR1B, ADGRF1, MUC13, CD74, APP, NELL2, KRT5, IK, KIF21A, UQCRQ, ZFAND5, PYCARD, MT-ND4L, CXCL3, CYP4B1, TAX1BP1, PSME2, RNF213, COXFA4L3, HSPH1, CCNL1, ANKRD36C, KIF27, ENKUR, CES1, S100A9, CSTA, MT-ATP6, GOLGB1, NUCLEOLIN, CHST6, MAGED2, ECT2L, UPK1B, RPL7A, CHL1, SLC35A3, SPEN, TUBGCP2, CCDC186, FAT1, IGFBP3, ITGA2, ARGLU1, BTF3, DCDC1, LMO4, TRIP11, RPS17, SEC61G, ABCA5, PHPT1, ANXA1, CAST, DTHD1, GPBP1, UBR4, SPINT2, IQUB, IDS, GCC2, MUC16, PEAK1, FKBP1A, ATP6V0B, NIN, EXPH5, CFAP53, EIF1AY, VWA3B, CDKN2A, IFI16

Column: jciinsight-9-180198-s201.xlsx-Bas_MomvCtrl_markers-Unnamed_0; jciinsight-9-180198-s201.xlsx-Bas_MomvCtrl_markers-Unnamed_7; jciinsight-9-180198-s202.xlsx-Bas_MomvCtrl_markers-Unnamed_0; jciinsight-9-180198-s202.xlsx-Bas_MomvCtrl_markers-Unnamed_7
Genes (668): SHISA2, RPL36, PHF3, RPS4X, GCNT1, LCOR, SAT1, PGM2L1, ITGB6, ACIN1, N4BP1, BCAM, NUPR1, RPS27, S100A8, YES1, RPS24, CD2AP, ZNF106, DUSP1, PAK2, APP, SELENOP, DAAM1, LAMC2, HMGB3, KIDINS220, TMEM213, FGFBP1, CCDC6, DGKH, SPOCK1, STAT3, MCOLN3, CHD1, CHD9, MAT2A, FBLN1, CAP1, HELZ, KIAA1217, AKAP9, ANKRD11, KIF1B, SLC20A1, ZNF91, VPS13C, HOOK3, CASK, ALDH3A1, PITX1, DKK1, FST, USP34, NKTR, APLP2, MYOF, SOWAHC, TNRC6B, PPFIBP1, AGL, RASSF6, NUFIP2, COL3A1, CSDE1, LPP, TPT1, MAFB, RPS3, FNIP1, ABCA1, OAT, APOL1, SRSF4, CTNNA1, CKB, EEF1G, GSPT1, SIX1, ANTXR1, HDLBP, CENPW, RIF1, AHNAK, SPRR1B, DBI, PPP4R3A, FNBP1L, RPL13A, CTSH, ARID1B, PI3, GLI3, CD74, RPL12, PRP4K, DDX3Y, RBM25, SERINC2, HIVEP1, SPTBN1, MTUS1, SYNE2, GAPDH, LAMB3, RPS23, SERPINE2, RPS27A, SLC25A6, ETS2, KMT2A, CLU, NRIP1, RBP1, WNK1, SAA2, LGALS1, MXRA5, PCM1, HOMER3, NCOR1, IGF1R, PPME1, IL1A, SFN, PSAP, RPL18, RPL34, PDCD6IP, NFKBIA, MYO10, ZNF704, SLC7A8, ARRDC3, PLXDC2, CXCL3, MAP3K4, TNKS2, SPAG9, ALOX15, XRCC5, ARF5, RAET1G, TLN1, ADNP, ABLIM1, RPS9, GOLGA4, RPS18, JAK1, CANX, SERPINB2, PMEPA1, STATH, ZBTB38, RAD21, IVNS1ABP, PBRM1, NACA, ID3, MIMS2, ARHGAP5, LGALS3BP, SESN3, CCPG1, BHLHE41, IFI27, UBR5, RPS8, SLC38A1, RPS5, DYNC1H1, CDK13, TM9SF3, PALLD, ITGA6, HNRNPA3, CRABP2, TMEM123, RPL35A, FMO3, CLIC3, CXCL6, CCNL1, TIMP1, S100A11, ZNF292, MYADM, CDC42BPB, UTRN, IL6ST, KRT18, KRT19, ERBIN, RPS15, PRKDC, NUMA1, CPA4, LGALS7, ADIRF, NDUFS5, RPL10A, GOLGB1, FTL, AFF4, NFAT5, KAT6A, ANO6, SEPTIN2, CTSB, SPIRE1, ANKHD1, LGALS8, RPL7A, H1-4, VMO1, AGR2, BPIFA1, TGFB2, RPS13, RBMS1, RPS21, KRT5, FBLIM1, SEC14L2, RPL22L1, NFIA, IFNAR1, MMP10, XPR1, IGFBP5, PTGS2, ARHGAP21, NPC2, TNFRSF21, RAD50, GNPTAB, EMB, CD164, NFIB, LUZP1, EIF1AY, DST, S100A6, ANKLE2, FAT2, ARFGEF1, EGFR, BOD1L1, PANK3, NEDD9, TAX1BP1, N4BP2L2, CTNNB1, ZKSCAN1, HIF1A, RPL29, OSBPL8, ATF7IP, SLC1A3, CAND1, RUNX1, FNDC3B, CLSTN1, SLTM, CDV3, ANKRD1, EPAS1, NUCLEOLIN, PSME4, KRT6A, BPTF, S100A2, PDLIM1, ZFAND5, GDF15, CLEC2B, FXYD3, RPL38, SPATS2L, MALL, HES4, RPL17, CTSC, MIB1, RPS16, BTF3, SPEN, TSPO, MYH9, FMO2, RPL13, CAVIN1, THBS1, CLIP1, RPL3, RPL22, MTSS1, SH3BGRL3, RPL11, WNT10A, DSG2, KLF7, ACSL3, GSTM3, EEF1B2, CDC42EP3, RPL19, LCN2, ABCA13, TTC3, GPRC5A, S100A4, PDZD8, SVOPL, ANKRD50, SPTAN1, EGR1, NEDD4L, DRAM1, GNB1, IGF2R, MED13, RPL32, EHF, IL1B, RPL30, ARL4C, DAPL1, DDX6, STK38L, SF3B1, ARGLU1, TRIP11, RPS15A, HP1BP3, ZFR, MEF2A, FAT1, ITGAV, OGA, CHD8, PICALM, DIAPH1, S100P, AHNAK2, SLMAP, CST6, TARS1, FAM107B, ZNF217, HLA-B, KRT15, HCLS1, BHLHE40, ZBTB1, MT-ND4L, MED13L, TMPRSS4, MSMB, SON, GJB2, RALA, PTTG1IP, KHDRBS1, RPL10, CHD4, SERPINA3, ACSL4, TULP4, IPO5, RPL39, ZMYM2, EP300, ASCC3, IGFBP6, TPR, PKN2, NRDC, SUPT16H, USP9Y, ST3GAL1, BST2, COXFA4L3, HAS2, RPL37, RPL21, ATP1B3, C3, SPINK5, RPL14, RPL37A, TRIP12, IVL, S100A9, KLHL24, S100A10, CXCL1, RPL23A, SPECC1, RPL5, RPS7, CEP170, MMP9, MSN, COL4A2, DSP, AQP3, SORL1, SCGB1A1, RPL36A, IFI16, WNT4, CXCL8, PARP14, KTN1, NCKAP1, TPM1, STIM2, VPS13D, ACTN1, GCLC, HECTD1, TUT4, AGFG1, NPEPPS, TCF4, EIF4G1, FRMD6, SMG1, SCAF11, LY6E, HMGN3, HUWE1, PTPN12, BRWD1, MT-ND6, CCND2, RPS29, AHR, RERE, FAP, IGFBP3, S100A3, ATP13A2, JPT1, FDPS, TBL1XR1, CCDC88A, HIPK3, CEP350, HSPH1, GLS, TJP1, BACE2, TNC, FARP1, MT1E, CP, CALML3, PIK3C2A, BCLAF1, UBXN4, RPS26, RPL15, CD151, ST6GAL1, GTF2I, ANXA1, KRT7, SRRM2, DDX17, AREG, ALCAM, CAV1, SEMA4B, XIAP, ECE1, MT-ND3, SLK, VPS35, MAP4, GSTO1, PPP3CA, B2M, SEMA3C, HNRNPU, SQSTM1, CTSV, SULF2, NET1, RANBP2, HLA-DQB1, RPL26, BMPR2, PIK3R1, RPL18A, RPS6, EIF4G2, LRRN1, KMT2C, CAPRIN1, FN1, RB1CC1, TMOD3, C19orf33, DSC3, APPL1, LY6D, RNF19A, JUN, DHRS9, CD24, KRT14, TBC1D2, RPL28, TPM2, CYP26A1, RPS14, SMARCC1, RPS2, PTPRK, FXYD5, MAP4K4, DHRS3, DYNC2H1, RPL8, BLTP1, B3GNT5, ROCK1, TANC2, ATRX, PTPN11, GSN, BIRC6, VMP1, SLC4A7, CSTA, DYNC1LI2, SH3PXD2A, ERAP2, RPL6, PLP2, BAZ2B, MACF1, PLAAT4, ACTR2, ANKRD12, SPPL2A, RPL7, LTBP2, TRIM2, SMARCA5, ZNF207, DSC2, KRT23, CAPN2, MT2A, ENDOD1, WWTR1, USP9X, UPK1B, RAI14, RRBP1, CCDC3, IQGAP1, SPRR3, PRDX1, COL4A1, VCL, PRKAR1A, ANK3, AAK1, OSTM1, PRRC2B, RPS28, ENAH, PTBP3, NCOA7, UPK3BL1, ZC3H13, SETX, SENP6, HLA-C, PPP4R1, FBXO32, PNN, TRIO, CHD2, NUAK1, CLTC, TMEM45A, TPM4, PHLDA2, ARHGEF12, CXCL2, MT1X, CD99, RPS4Y1, SLPI, ZNF638, SLFN5, WAPL, TAOK1, STON2, CD46, PRRC2C, EIF3A, SLC27A2, PRKAR2B, PRPF40A, ADD1, NIPBL, CFH, UBR4, CDKN1A, TOP2B, UBE3A, KRT13, EHBP1, ITGA2, RPL9, G3BP2, MT-ND5, SETD2, TPM3, LIMA1, AKR1C1, AHCYL1, CDKN2A, ASH1L, MYO6, G0S2, CSTB, TNFSF10, SKIL, RPS3A, CALD1, SPRR2A, USP22, AMTN, BAZ1B, RPS12, ZFP36L1, S100A14, NOX4, PAFAH1B1, SLC38A5, AMIGO2, EEF1A1, JMJD1C, ADAM28, ATP2A2, RPL41, PHF20L1, TMSB10, MMP14, NCOA4, KDM5B, SPRR2D, RPL27A, LBH, MET, MDM2, AKAP12, ABL2, BAG3, SOX4
